Paper: PMC12509402 (part 2 of 5)
Gene lists read by software from the paper's tables and supplementary files (Rummagene). Names were converted to human gene symbols, whatever the organism studied; row order is not kept.

Column: 12974_2025_3543_MOESM6_ESM.xlsx-Cluster_5-gene
Genes (442): SMYD3, RPL31, ST6GAL1, NOL4L, HSP90AB1, SPECC1, REPS1, EML4, SIPA1L2, HECTD4, CD28, PDZRN3, NUFIP2, RPLP1, IKZF2, ZZEF1, TBL1XR1, RPLP2, RPL36, ENO2, RPS25, MCF2L, CD44, TTC39C, SINHCAF, PIP4K2A, IFNAR1, SLC7A5, TMEM132C, RASGEF1B, CERK, IL10RB, PAOX, NFKB1, HNRNPC, SLC7A6, PVRIG, KLHL6, GRAP2, MAP3K8, BMAL1, RAB11FIP1, KLRC1, SMARCA2, HELZ, RPS4X, FUOM, PARP8, SREBF2, FUS, RPS26, SIK3, LMBR1, ZC3H12B, MAGED1, RPL12, RBMS1, MAST4, AFF1, SYNRG, RNF24, PLEKHG1, SLC35D1, REL, RAPGEF6, EEF1A1, NCAM1, ANKRD6, DAPK2, GLS, UBE2E2, RPL13, MPZL3, RPS29, BTG2, CEP85L, RPL7A, CEBPD, IFFO2, FNIP1, ANO10, HSP90B1, SYNE2, SATB1, SND1, HSPA5, SCMH1, SYTL3, ADGRE5, GNAQ, RPL22, CLINT1, ARIH1, PLAAT3, TNF, GLUD1, ATF3, SOS1, BACH2, KLRG1, YWHAZ, PPP1R16B, BCL6, MAN1A1, RPL27A, ZBTB16, CEP43, DENND4A, IL23R, ADAM23, GADD45B, MFHAS1, TENT5C, FAM117B, FYN, SENP7, EEIG1, PRKD3, MPP7, TCF7, PTPN1, GLT1D1, MMD, RERE, CD69, RPS9, USP36, MAP2K6, GRAMD4, TOMM7, SRSF3, GATA3, DYRK2, CD96, NDEL1, TNFSF8, INPP5A, MAN1C1, GNAL, TGFBR1, TNRC6C, ANTXR2, THY1, LRBA, TLK1, STAT4, ZFP36, SPOCK2, PCGF5, PABPC1, ARHGAP18, AHCYL2, ARHGAP5, HPCAL1, NR3C2, RPL32, TNFSF4, JUNB, LTB, EXT1, SCAPER, RPL38, SEPTIN1, GZMK, ZNF331, TPT1, LPIN1, RPS11, ZNF609, CST6, RGCC, CYB5A, IL18RAP, TRIO, RPS17, SLC2A3, TNFAIP3, ZFYVE9, CARD11, DUSP16, CLOCK, ARF4, RPL18, UGCG, TMEM117, RUNX2, RCHY1, CCNL1, USP15, DOCK10, CKLF, TMEM71, DPP4, RPS20, QTMAN, RPL6, RAB8B, PACS1, CCDC91, ARMC2, COG5, SNX30, NR1D2, RPL15, FOXO3, AOPEP, FOSB, EZR, PCNX2, ZEB1, PAK3, RPL34, MED12L, SIPA1L1, STARD3NL, RPL23, FBXW8, CUX1, SETD7, RPS21, RPS28, NACA, NCOA7, PPP1R15A, DOCK3, PDZD8, TNRC6B, SNX25, NABP1, KLRB1, CPQ, MGAT4A, MSRA, SYNE3, AKT3, ITGA6, SPTAN1, SLC12A6, RORA, NIBAN1, CDYL, RPL30, IER2, RPL9, KCNA3, USP44, SKAP2, SFMBT2, HNRNPLL, ATM, BTG1, RPS19, CCR6, SPINT2, PAG1, SLC38A1, PARD3, IL7R, MACF1, MTHFD1L, GOLGA4, ID2, CAMK4, FLT3LG, MGAT5, RREB1, RPS13, RPS10, PDCD4, TNFRSF10D, PCCA, IMMP2L, GLB1, JUND, IRAK2, DPEP2, PTPN9, RPL14, DUSP1, BHLHE40, SEPTIN6, SLC16A7, ASAP1, ARHGAP26, ARSG, IL12RB2, MICU3, SLAMF1, TMEM131L, LST1, STIM2, P2RY14, PER1, GPR65, RPL10, RPS7, PTPN13, RPL23A, ARHGAP10, CHD7, RPS8, ELK3, TRIM44, JUN, RPLP0, FNDC3A, SQSTM1, RPS6KA3, SLC15A4, PPP2R2B, ERN1, MYO1D, FOS, D2HGDH, MAP2K1, TNFAIP8, PELI2, NF1, YPEL5, RPL35A, RPS15A, KIAA1217, RPL28, SNTB2, NFKBIA, CRIM1, ATP1A1, SESN1, HDLBP, ZNF827, SBF2, GPR183, IFRD1, PLXNC1, TUT4, ANKRD12, ZNF652, RPL11, IQCN, DUSP5, NRIP1, STX3, PHTF2, EEF1B2, RPS12, STK17B, LCP1, GARRE1, CRY1, RPS6KA5, EHD4, NFKBIZ, DHRS3, PRKAG2, IFNAR2, NCALD, DDX3X, TNFSF13B, RPS18, GALM, ANK3, INTS6, CCDC50, SMCO4, ADAM19, ARL3, KDM5B, ABCG2, CSF1, RCAN3, PER3, TC2N, RPS16, PAK2, ZSWIM4, EMB, PDIA4, PDE4B, TMEM164, RPL24, PRMT9, ITGAE, GPRIN3, RPS14, ZFP36L2, RPS5, SIK1, LPXN, SMAP1, NBEA, HDAC9, ZNF618, RPL41, FAM107B, ADAM12, IER5, ECHDC1, TOB1, SPECC1L, STRBP, BCLAF1, ADAMTS6, SH2D2A, PATJ, MAML2, NDFIP1, TET1, RNF19A, ABTB3, RPL10A, FOSL2, ITGA1, ARHGEF6, DST, BCL2, ALPK1, FBXO7, RPS23, SOCS1, HHAT, NCK2, JMY, RASGRP1, CCDC97, JAML, STAP1, AFF3, CDC42EP3, CHN2, RPL22L1, DENND2D, CCND3, ARL5B, STK4, G3BP2, GRAMD1B, RETREG1, IL18R1, PDE7A, NPM1, PNRC1, CASK

Column: 12974_2025_3543_MOESM6_ESM.xlsx-Cluster_6-gene
Genes (1117): PAQR8, MAP3K3, TET2, PLXNA2, PACSIN2, YWHAH, DOCK4, CAPZA2, ARF4, RNF217, PSPH, LPAR5, JMJD1C, GNS, CAMK1D, CSF1R, SLC38A9, CDC14B, DENND5A, KYNU, B4GALT1, TMED9, CELF4, LPAR6, IFI44L, ERICH1, UBE2W, USP22, DIP2B, PLEK, TRIM38, TCF4, SERPINF1, ERV3-1, PLBD1, RTCB, SLC2A11, TIAM1, TNF, ATP7A, DOP1A, SPECC1, CYRIB, PRDX4, TNRC18, INTU, JDP2, TMEM107, RDX, ELMO1, CUX1, ERMAP, PRKCD, NFIC, TIPE3, HMOX2, SMURF1, NUMA1, RGS10, SLC39A13, KCNQ3, SRGN, SLC39A1, CMTM6, TBC1D14, ANXA4, AP1B1, PEAK1, CBL, PLAG1, MAP3K13, ST6GALNAC3, CHD7, AIF1, GGA2, HRH1, HMGN3, HVCN1, DYNC1LI1, WSB1, EYA3, FRRS1L, KDM7A, CTTNBP2NL, ARHGEF11, RAB11FIP5, CC2D2B, TTC28, NUDT8, FCGR1A, RHBDF2, HACD1, CDC42BPB, UNC93B1, IFNGR1, STK3, P2RX7, RASL10A, ARHGAP17, HEXB, IL10RA, PALD1, RARRES2, GLTP, KCNK13, SLC49A4, CARD16, TBC1D12, SLC4A7, FOLR2, DDX3X, ITPR2, KCNQ1, FCHSD2, RHOQ, AKR1B1, PRKAG2, C1QA, TMEM158, TRIM24, APCDD1, CPED1, PRTFDC1, MTHFD1L, LRMDA, KDM6B, AFF1, MDH1, METTL9, ATG7, NAGK, UBE2E2, MED12L, QSOX1, SH2B3, TET3, SLC1A4, CHPT1, TSPAN7, ASAH1, PLXDC2, CX3CR1, ATP6AP1, NFKBIE, GAB1, IL13RA1, TUT7, STX6, MAP3K8, HSPA1A, STX7, PITPNA, POPDC3, HMOX1, CTSS, SPTLC2, RHOB, MLF1, MAP2, DRAM2, ZNF804A, TCF12, IRAG2, OTUD1, VASH1, TTC7B, TFEB, GAS6, SIPA1L2, FMN1, NCF4, RNASEK, ARGLU1, IRF2BP2, FRMD3, IFNGR2, OLFML3, LPIN2, PPT1, LAPTM4B, BASP1, MTHFD2, LRP6, RALGPS1, IRF5, NMD3, RNF122, NUPR1, MANBA, RCBTB2, STRBP, SDCCAG8, CD53, C1QTNF3, NLRP1, NRIP1, AMOTL1, OTULINL, SMAP2, SETBP1, NAA20, CLEC4A, SNX1, LAT2, LRRK1, EPB41L2, STAC3, HERPUD1, BHLHE41, PXDC1, ASTN1, MTCH1, PEPD, MS4A7, PLXNB2, ERC1, ADK, ATF6, PLD3, MDM2, PI4K2A, UPK3A, CD81, SPNS3, HIVEP3, LACTB2, SWAP70, PLA2G4A, H2AC6, SNX5, PCYOX1, FES, C5AR1, VAV3, ABI3, NCKAP5, MGME1, SLC11A1, SLC25A33, LARP1B, AIM2, SUMF2, CALCRL, LRP1, CDH13, IRAK3, BTG2, TBC1D4, CST3, SYT6, EPN2, C3, PLCL1, NAV2, NAV1, ARRB1, MAML3, SIPA1, RUNX2, CTSC, TRIO, CD14, MX1, KCTD16, LILRB1, LY86, UVRAG, ARID5A, TIPE2, CD276, PRAG1, CHD9, SYNDIG1, LGMN, SERPINA1, IFI30, TRPM2, CNDP2, UBE2E1, EPSTI1, HSPBAP1, OGFRL1, PGM5, DDIT4, SLC7A8, YIPF5, MOB1A, MGLL, PIK3CB, TCF7L2, CALM2, ACSF2, YPEL2, PARD3, NFE2L2, HPGDS, CTSL, STX12, ZNF821, CD300LF, TAB2, FNBP1L, RRBP1, TMEM144, GNAI2, SIL1, DBNL, ALDH2, CARD19, PLVAP, ITGB5, WDFY2, TAF1D, SLC25A37, CLN8, MVB12B, WWC2, EPS15L1, NPC1, MAN1C1, TMEM176A, TANC1, SLC36A4, ASTN2, ATF3, DTD1, NEK6, EIF4G3, SDCBP, RAB20, LAPTM5, NUMB, GRB2, INKA1, STAB1, CTBS, DTNBP1, ARHGAP29, ABR, C1QC, TNFRSF21, DDIT3, AFF4, FARP2, NF1, SPI1, SPNS2, FDX1, GNA13, SSH1, TNS3, SDK1, BAZ2B, FMNL3, IRF2BPL, TECPR2, TMEM273, TIMP2, EEF2K, PITPNM2, SLC24A3, TBXAS1, SEL1L, BRI3, REEP3, ADRB1, GLUL, RAB1A, ELAVL4, FSCN1, TMEM176B, TMEM231, CFD, TNFRSF1B, EVI5, NOD1, MTSS1, RALGAPA2, SNX18, DOCK7, ANXA5, CD74, SALL1, NR4A1, TYROBP, ITGA9, CREM, H2BC11, EML1, MILR1, GPCPD1, TSPAN3, FRMD4B, TAMALIN, ACER3, RECK, KIF16B, GALNT2, MERTK, GRAMD1A, PTPN18, GAB3, OLR1, SARAF, NKTR, CABLES1, HSBP1, SORT1, GNB4, CTTNBP2, PLCG2, ZNF362, MYDGF, FOS, CYP27A1, POU2F2, DERL3, IGF1, ODC1, LHFPL1, CREG1, RGS19, ARHGAP6, M6PR, SCML1, NRP2, FKBP15, PLCB2, SIRPB2, RIPK2, HSP90B1, MAG, BRINP2, SESN3, MAFG, DNAJC10, PSENEN, FAM228B, ARRDC3, VWF, D2HGDH, MPEG1, NOAZFP, IRF8, ARL6IP1, CCL4L1, ABI1, KBTBD12, TLR1, APOE, DOK1, CNPY3, GALNT7, MINK1, TAL1, HS3ST4, TMEM86A, NAIP, PELI1, PAK1, ZFP36L2, PKD2, MTDH, RREB1, RAB3IL1, WBP1L, NCKAP5L, ZSCAN18, C9orf72, DUSP1, LIMK1, SCAMP2, CARS1, MRPS23, HES6, GALNT1, LOXHD1, SSH2, GADD45B, PPARD, ZFHX3, SKAP2, CYSLTR1, CACNA1A, TNFSF8, CCDC47, SPRED1, ALPK1, P4HA1, BEND5, SLC43A2, ARHGAP21, CMKLR1, SPIN1, ACSM5, TBC1D9, CLSTN3, ZNRF1, C2, SNX9, ADGRG1, SLC29A1, STOM, ATP6V0D1, PLD4, NAV3, PRCP, PLAT, TMEM127, MAN2B1, ZSWIM4, TBC1D8, SOAT1, PTGS1, SH3RF3, CD80, NPC2, CEBPA, RGS12, RERE, TOR3A, CEBPB, ARHGAP27, DNM2, ATP6V0E1, TMBIM6, NMRAL1, WDFY3, GANC, AZIN2, MAP4K4, LDLRAD4, CLTA, BAIAP2, ARHGAP24, EBPL, RTN1, SOBP, TMEM268, TNFSF12, SLC12A9, NIPA2, HHEX, SERTAD2, IFI6, PANK2, MSR1, BLNK, HIF1A, SYNGR2, IFT54, CITED2, ABHD12, PIK3R1, ABCC4, SCARB1, COLGALT1, LUZP1, SCMH1, INPP5D, HEXA, ANKS1A, HPS3, RASA4B, USP32, PLEKHO1, DENND2B, SLC11A2, MTCL2, RNASEH2B, APPL2, SHTN1, TSC22D2, MBOAT7, RNF138, RPS19BP1, CERS6, ABI2, CTBP2, TLR2, SCIN, PTK2, KLHL5, SPATA6, RAB39A, ATP2C1, PYCARD, AUTS2, BMPR2, SFXN5, ATP6V0A1, DNAJB1, RAMP1, AKR1A1, LRRK2, TOP1MT, CALCR, MED13L, MGAT1, CTSB, GSAP, CACNB4, CMTR2, ADAP2, OXR1, SUSD6, GPR34, CD302, TGIF2, TUBA1B, BMP2K, ERF, KCNK6, EIF4A1, MAFB, MX2, LYN, CTNNA1, RPS6KA1, MAGED2, FAM53B, AIG1, CCNL1, P2RY6, TNFSF13, CD68, PKDCC, ETS2, FTL, OSBPL1A, POPDC1, TREM2, DST, MYC, LST1, KIAA0930, SLC7A6, AXL, CD46, CRYBG3, SKIL, RHOG, IDH1, ATP11A, KDSR, MFSD1, HS3ST1, SPP1, RASA3, NADK, MYLIP, MBD6, NRROS, GATAD1, TLE3, RASSF8, TM6SF1, PLA2R1, CCDC50, APAF1, FLOT1, HCK, MAT2A, CEBPD, KLF4, LMO2, RAB24, TMEM117, GATM, ATP8B4, DPY19L3, SSBP2, ME2, IGSF6, JPT1, LAMTOR4, GAS7, DNM3, ZMAT1, MEF2A, SLFN11, HSD17B12, IL6ST, ADAM28, HYCC1, RNLS, RNASE6, CPOX, FCER1G, CD72, B3GALNT2, TMEM94, MFSD11, BIN1, IPMK, SLC18B1, TEP1, SH3BGRL, GABRA3, IPCEF1, RASSF4, KRT10, RASGRP3, SGPL1, JAM3, PTAFR, SLC66A2, ZNF710, PHKG1, SYK, BATF3, XBP1, SLCO2B1, RNF130, TRAK1, ARHGAP12, PLD5, PCOLCE2, MLEC, SLC9A9, PHTF2, CD86, DNAJB4, USF2, ADORA3, ARHGEF40, DIAPH2, PICALM, C3AR1, PCYT1A, RNASET2, FHOD1, SRGAP2, SOCS6, ZFP36L1, MAP4K3, ACAA2, POLG2, ZFP36, HSPH1, CASP7, SELPLG, CDKL3, LRP11, SNX29, PARVB, NFKBID, ROCK2, PELI2, ESRRG, PNISR, ITM2B, CAPZB, FPR1, GNG7, ARHGAP22, LAMP1, SPTB, MKNK1, GALNT10, CD55, CCR1, LRCH1, TMEM106A, ADAM9, DR1, SLC46A1, LAP3, GNA15, SYPL1, MAP3K20, SLC31A2, NINJ2, DPYSL2, TMCC3, TREML1, SLC1A3, CKB, FAM117B, LHFPL2, CD180, TPCN1, P2RX4, RGS1, SEC14L1, RBM47, PFKFB3, PRNP, SIGLEC14, MICU3, ADARB1, SKI, PTPN12, SLC37A2, FRMD4A, ETV5, PSAP, LPCAT2, FEZ2, GALNS, CTSH, PPP3R1, ADCY7, COMMD3, ATP6AP2, SAMD4A, KIF13A, SAT2, CPNE5, BCAR3, PLD1, DHRSX, KCNIP1, ATF4, EPB41L3, DENND11, ITGAM, GKAP1, DEPTOR, WDSUB1, SSPN, HAVCR2, RAPH1, SNX7, GABARAP, GUCY1A1, APOC1, TLN2, BCO2, VPS39, CYFIP1, PROS1, PDGFB, CD4, USP24, KDELR1, RTTN, LRRC8D, FAM135A, ATP13A3, CAMSAP2, ABCA3, BTK, SLC7A7, DPP7, SOCS5, SORL1, CUEDC1, ZNF532, SGCB, ARL6IP5, CCDC88A, MGST2, WASHC4, FGL2, VMO1, CUX2, RNF19B, TLR7, NCKAP1L, CLCN5, FAM149A, CPEB3, PLEKHG2, HMG20A, MVB12A, PLAC8, UST, LAPTM4A, KLF6, CNTLN, JUNB, FOXO3, RCSD1, RNFT1, LYL1, TPP1, ZSWIM6, IFI44, PSMB5, P2RY12, YIF1B, CD83, PTGDR2, HK2, N4BP2L1, CASK, MRC2, PSMA1, LAMP2, SBF2, KLF2, TDRP, IL18, CXCL16, P2RY13, DNAJA1, WDR91, ADAM17, ADORA2B, RASGEF1C, GASK1B, KCTD12, ST3GAL6, IKBKB, LOXL3, SELENOP, CCL3, RAB31, SCARB2, KANSL1L, FMNL2, SLC29A3, FCHO2, DISC1, RPS6KA4, TMEM35B, TFEC, CAMTA1, C2CD5, CD63, RUBCNL, GRN, PASK, SP110, ACSL1, SUSD3, HIPK2, KBTBD8, TLR6, SEMA4A, TJP1, JUN, NCK2, RILPL1, OSBPL11, TCIRG1, RGS2, MEF2C, FGD4, GAB2, DSE, TEX14, DUSP6, CD300A, GPAA1, CD37, TMBIM4, NUDT14, SPIRE1, B3GLCT, FGFR1, NCF2, ATP6V0B, NFIA, PTPRM, VDAC1, FTH1, CYBB, FOSB, GNPTAB, MTUS1, WDR81, DNASE2, RASAL2, DAB2, GTF2I, SGPP1, NUDT3, ITGAV, AOAH, ITM2C, P3H2, TRPM8, EPS8, RGS18, VPS13C, MYO15B, BACE2, CTSZ, MAGI3, MCF2L, LTC4S, WIPI1, SCN1B, RGL1, H2BC12, USP46, WDFY4, MARCKS, NPL, GCNT2, CRIM1, CASS4, TMIGD3, HDAC9, PRDX1, HTRA1, SPATS2L, MAP2K1, LIPA, MRC1, CD163, MXD4, MTMR14, PLA2G15, TLR4, EDA, RANBP9, CORO7, KCNMB1, MLXIPL, FOXN3, MIER2, SLC25A29, SLC6A6, WASF2, PTPN6, ATRAID, PRKN, TSPAN14, RRP1, SH3TC1, CD2AP, BACH1, ZFYVE16, IKBIP, DERA, SLC39A10, BCL6, CHKA, FAM13A, PHLPP1, DIP2A, SVBP, WWOX, NRP1, SLC2A13, PLEKHH2, APLP2, VEGFB, ETV6, SLC15A3, GPX1, SLC3A2, ABHD18, FNIP2, TRIM22, SLC2A5, PMEPA1, ATP6V0C, SAT1, RASGEF1B, PMAIP1, IL6R, SIRPA, RIN2, MAF, PPARG, USP6NL, DENND3, PALLD, HAAO, TNFRSF1A, MAN1A1, APP, ALOX5AP, EPS15, TMCC1, CLCN6, FUCA1, WFS1, CDK2AP1, PHC2, SLC15A2, RAC1, SLC8A1, NLRP3, CEPT1, ARL5A, CTNND1, GABARAPL2, GMFB, SNX2, CSNK1E, LPL, NFKBIA, ARHGAP31, B3GNT5, PDK4, C1QB, LENG8, RTN4, PDE4D, FAM89A, PDPN, MNDA, ENPEP, ATXN2L, FNDC3B, PANX1, CNRIP1, SGK1, NINJ1, FGD2, BNC2, GARNL3, PKN1, PRKACA, PLPP1, CEP170, SUSD4, BLTP3A, PTPRE, QKI, TGFBR1, ALOX5

Column: 12974_2025_3543_MOESM6_ESM.xlsx-Cluster_7-gene
Genes (363): TTC28, TOX, MBD5, SPEN, LNPEP, SCML4, GATAD2B, MAML2, PTPN2, ZHX2, FOXP1, PPP2R5C, BANK1, RAB11FIP1, TASOR2, MTSS1, LRBA, USP9Y, TASP1, STARD3NL, BABAM2, JARID2, CELF2, FYN, RABGAP1L, KDM4B, PDE4D, HPCAL1, LPP, PRRC2B, SAMHD1, SLC44A2, DENND1A, ZNF395, ZMYND8, SBF2, ATP8B4, RIF1, TNFSF4, DNAJB14, CDYL, RCHY1, FOCAD, ATM, ARAP2, JAKMIP1, TPD52, NFKB1, FBXW4, CD96, CNOT6L, KMT2E, CLASP2, IKZF3, LCORL, PIP4K2A, UBASH3B, HDLBP, SLC15A4, LDB2, PITPNC1, DOCK10, SIK1, MYO6, GAK, AKT3, TNRC6B, PNPLA7, PIK3R5, LYST, FOXO3, PDGFD, CUX1, CDKAL1, GNLY, CAMSAP1, IPCEF1, FCER1G, ZNF609, MAPK1, PRKN, BCL2, IRAG2, SEPTIN11, ADGRE5, ITM2C, CTSW, JAK1, SNX14, ARB2A, CERS6, AXIN1, PAFAH2, EEA1, FLI1, SETD2, RPS6KC1, TULP4, PREX1, GK5, DAPK2, STK39, IL2RB, TBL1X, LPIN1, NSD1, CCND3, PLXNC1, KIZ, PIK3R1, DOCK2, PPP1R10, TM6SF1, DGKD, ASH1L, SIDT1, OTUD5, MCTP2, KAT6B, NRIP1, PRKAG2, ITGAD, VPS13B, FGD3, TYROBP, SSH2, TEC, SKAP1, ANKRD6, PPP1R16B, PTK2B, RFTN1, ANK3, SH2D1A, CLNK, KLF12, UTRN, BTBD9, CMC1, RPS6KA5, TOP1MT, RREB1, UBXN2B, TNRC6C, GSN, PLEKHA2, ZFAND3, TENT5C, MAP3K8, SPATS2L, FOSB, CD247, USP34, ADCY9, SYTL3, STAT3, LCP2, MTHFD1L, EIF4G3, RIN3, PDE8A, CCND2, NSMAF, NOL4L, ITGAE, TPST2, TCF7, INPP5D, SYK, MTMR12, KIAA1671, YPEL5, CD7, TTC39B, PRKD1, BCAS3, PAN3, PREP, WWP1, NCAM1, SEL1L3, EEIG2, ZNF638, OGT, ATP10A, APBB2, ELF2, RGS3, MAN1A1, PTPN12, SOS2, SMURF2, SQSTM1, MNAT1, CDK17, JMY, DOCK8, TXK, TNKS, ERMP1, BBS9, AUH, ZNF148, ITGAX, RAPGEF6, AOAH, SKAP2, FARS2, LRCH1, ATP8A1, PARP8, KIFAP3, KCNQ5, KLRC3, ZBTB16, PRKCB, CHST11, SYNRG, PUM2, PPP3CA, TRIM44, PRKACB, PPP2R5E, DYM, FBXL17, KIF13B, PIK3CD, TFDP2, KLRC1, ITCH, GALNT2, RCSD1, MPZL3, SUPT3H, CCDC88C, AGPAT4, EPB41, EHBP1, SENP6, KLRC2, ABCC1, E2F3, GSE1, LYN, KLRB1, MATK, AFF3, TMEM181, VWA8, RIPOR2, PLCL2, ATOSA, ANKRD17, EXOC4, STIM1, NCOA2, FCMR, GRK5, PTPN22, ATAD2B, SLC24A3, PLCG2, ANKRD44, HIPK2, PIK3AP1, IL12RB2, RGS9, SLC12A6, AFF1, TIPARP, MED13, SCFD2, RFX3, CNST, MYO1D, XPO6, KDM2A, KLRK1, CRACR2A, PHLPP1, MPZL1, CMIP, KLRD1, ITPR1, SLA2, RBM26, USP44, FBXL4, DCAF5, PACS1, HEG1, CASP10, IKZF2, INPP4A, PLCB1, NFATC3, CAMK1D, THY1, GPR65, STAU2, RRAS2, PPP1R13B, MACF1, PRKCH, RPS6KA2, FGR, NR3C2, HIVEP3, PRSS57, SUSD6, CHN2, ARHGAP9, SGMS1, CD244, MRTFB, LAT2, PBX3, ARID1B, ANKRD11, SNTB1, ITPKB, RNF115, ARID5B, KSR1, RERE, MLLT3, CYRIA, FAM13B, ITPR2, CCNJL, GSK3B, MYO1E, MICU3, ZNF618, HIP1, NCALD, MGAT5, PHF21A, KDM4C, ZEB1, ABTB3, TLK2, ST8SIA4, CCL5, HDAC9, TESC, ZNF827, CDK13, TBC1D22A, UXS1, STK24, MYO1F, KLRF1, CBLB, TRIP12, VAV3, RAB27A, GATAD2A, FBXL20, BBX, ARHGEF7, USP47, CD38

Column: 12974_2025_3543_MOESM8_ESM.xlsx-Cluster_0-gene
Genes (285): SCFD2, PPFIBP2, SCMH1, CD247, RPL7, RPS4Y1, ZEB1, SEC62, RPLP2, MPP7, EEA1, TRIM44, ERBIN, APBA2, RSL24D1, CERS6, GPR155, OXR1, RPIA, PCED1B, RPL37A, RPL23, RPL14, IPCEF1, RPL19, EIF3E, ADAMTS6, GPR160, RASGRF2, RPS18, ST6GALNAC5, PITPNM2, NPM1, RPL27, RPSA, KRAS, RPS27, DDT, RPS23, DTNBP1, AFF1, CRLF3, GRAP, RPL37, PDK1, CDIP1, PATJ, RPL7A, IFNGR2, RPL38, ST6GAL1, OTUD5, THEMIS, RPS7, RPL34, RPL28, BACH2, SFMBT1, NRIP1, FUOM, KCNQ5, PECAM1, RPL6, LPAR6, ERC1, MAN2A1, DENND2D, RPL22, RPL21, AUTS2, FOXP1, RACK1, LDLRAP1, TCF7, PPP1R2, PATL2, UBE2E2, SCML1, RETREG1, BEX4, CHD3, AOPEP, RPL13, SEPTIN6, SARAF, IL6ST, NACA, ADD3, RPL23A, ZMYND8, GPHN, SLC30A7, MYC, EXOC6, SNX29, TOMM7, IRAK2, CCND3, TMEM243, LDHB, RPL18, CCNI, TTC28, RPS11, EVA1C, TMEM123, EIF3K, RPL22L1, HSBP1L1, RPS25, RPS28, SIPA1L1, TESPA1, RPL41, TPT1, CUX1, HMOX2, RPL11, RPS16, CHD7, PNRC1, FAM184A, DNM3, NSA2, RGS10, GLCE, RPL30, SRSF5, STMN3, PRKN, RPS14, HNRNPA1, SSBP2, SLC12A6, ZFYVE9, PLCL1, RPL35A, RPS26, RELL1, RPS24, SFRP5, DGKD, PABPC1, MAML3, PIK3CD, AFF3, BMPR1B, RPS8, RPL9, KANSL1L, FBXW8, RFTN1, TMEM204, RPS21, TNFAIP8, RCAN3, FCMR, DOCK10, PAG1, TANC2, ANKH, ARID1B, RPS15, GTF2E2, FBXO25, NCOA3, PDE7A, NOP53, RPL10A, MAP4K4, UBE2D2, ZNF618, BCL11B, SCML4, NBEA, RPLP0, RPS13, RPL8, PIK3IP1, RASA2, RPL17, SP110, DIP2C, HPCAL1, LDLRAD4, ATP10A, MRTFB, RPL15, APP, TXK, EEF1B2, ITGA6, EIF3M, TMEM63A, SELL, TNFSF8, RPL4, RPL39, RPS5, GYPC, BTG1, LEF1, SNED1, TOMM20, CA6, RPS29, CD7, SATB1, GARRE1, PRAG1, NR3C2, CYLD, TMEM38B, RPL27A, HIPK2, UBALD2, RPL32, DNMT3A, RPS12, JUNB, NUMB, HACE1, RNF24, SPTBN1, SYPL1, RPLP1, LTB, SNX9, IKZF1, MLLT3, SBF2, RPS10, HMGN3, S1PR1, ACTN1, RPL12, RPS27A, PDCD4, RPL24, EEF1A1, TMIGD2, GSTT1, RPS3, SUGCT, PLAC8, MGAT4A, MLXIP, RHOH, FAM241A, PTGER4, RPL35, RIN3, RALGPS2, TANC1, MARCHF3, PRDX2, DIP2B, RPS19, RPS4X, CAMK4, NPM3, DYRK2, RPL13A, DGKA, SLC22A23, FHIT, RFLNB, NME2, SFMBT2, EIF4B, CHMP7, ECHDC1, CTSH, ARHGEF7, MAML2, RPS9, ATF7IP2, FAM117B, TMEM117, RPL5, EEF1G, RPS20, DENND5A, ITPR2, UBA52

Column: 12974_2025_3543_MOESM8_ESM.xlsx-Cluster_1-gene
Genes (292): CYB5A, RFX3, ADAM23, BAZ2B, TRIB2, SOS1, RFX2, FGFR1OP2, RFK, TTC39C, KLF6, MALT1, LPIN2, CLDND1, HNRNPLL, DIP2B, CDC25B, YPEL5, TOX, SLC25A13, KCNA3, PLAAT3, BIRC3, EVA1C, ETV6, NDUFV2, GLB1, CISH, RUNX2, PDZRN3, ADSL, ANKRD12, TNFSF8, RTKN2, APOL2, RSU1, PLEKHF2, DENND4A, CASP8AP2, VPS54, PPP3CC, GALM, RNF19A, MIB1, NSD3, ATP8B2, KLF8, CDYL2, LST1, TC2N, KMT2A, ZCCHC7, PHTF1, GRAMD1B, SLC9A9, IL6R, EVI2B, PHACTR2, WDFY1, DYNC2I1, CD28, CDC14A, ICOS, ST6GALNAC5, CARD11, ZNF407, MAP2K4, GLUD1, FRMD4B, ADAMTS17, SIK3, ZNF609, TBL1XR1, ELOVL5, BICDL1, CERKL, RSBN1, LRIG1, RFFL, AMMECR1, OSTF1, CYSLTR2, NT5DC1, PPIL4, SMCO4, CHD7, RERE, ITGA4, MVP, GNAQ, HINT1, LPGAT1, SUFU, CD96, TSPO, NBEAL1, CHN2, NEDD4L, NFATC2, INTS6, SOCS2, JUN, LIMS1, CAPG, PRKCB, SYNE3, JAZF1, PCNX2, PPP1R16B, TSHZ2, ATXN1, PELI1, FAM117A, DPEP2, LMBR1, ADGRE5, CCDC91, TLK1, CLINT1, TRPS1, CAMK2D, NUDT3, LSM6, TMEM164, STK24, ANXA2, TAB2, RASA3, FOS, KLHL5, RALGDS, CCND2, AHR, IL10RB, MBNL1, CYTH1, NCOA7, STK4, CRYBG1, NABP1, SYNE2, FYN, SMC5, INPP4B, SKAP1, ANKRD6, PLP2, PCNX1, GPRIN3, ARHGAP15, TNFSF10, GIPC2, MDFIC, ATP10A, R3HDM4, WWOX, MT1M, FLT3LG, CYLD, ITGB1, RPL22L1, IL7R, PDE4B, ZFP36, ARHGEF18, NFKBIZ, SHLD2, SIPA1L2, IFNAR1, COTL1, RNASE4, SLC38A1, EZR, WDFY2, ADAM19, MT2A, TAGAP, ARHGEF3, KLF12, MSI2, RBPJ, MYL12A, CRIP1, FAM107B, DAAM1, TMTC2, WWP1, SESN1, TRERF1, RPS6KA3, UPP1, SAMHD1, RAPGEF6, KLF7, MAP3K1, STT3B, CD44, MFHAS1, TMEM65, JUNB, ANXA1, IVNS1ABP, ARID5B, SGMS1, RPS6KA5, ZNF831, VIM, LRRFIP1, ATP2B1, MYADM, ME2, ATP2B4, NFKB1, TNFRSF25, GATA3, MTSS1, CYSLTR1, AHNAK, GNB1, ASAP1, DOCK10, HIVEP2, CCDC50, SOCS1, PBXIP1, DOCK9, MYCBP2, ESYT2, MAP3K5, TANK, REELD1, CR1, SUPT3H, BCL2, DUSP1, PDLIM5, IMMP2L, PPP1CC, LRRC8C, PHTF2, REV3L, TMEM131L, LTB, CHST11, TRAF3, IQGAP2, ARNT, CLYBL, CA5B, ALCAM, CTSL, ZC3H12D, ANXA5, AGPAT4, ECE1, MAGI3, CREM, SPINT2, ELMO1, ALDOA, TAGLN2, ANTXR2, STK39, COA1, TIAM1, ITK, RAB11FIP1, APP, FNBP1, GPR183, TXK, S100A6, SESN3, STAT5B, EXOC6B, CMTM6, STK17A, RORA, PPM1L, FOSB, PAG1, LRRC8D, ICAM2, AKT3, MAF, SPOCK2, MEMO1, CDC42SE2, STAMBPL1, TMEM156, MGAT5, ESYT1

Column: 12974_2025_3543_MOESM8_ESM.xlsx-Cluster_2-gene
Genes (800): RAPGEF1, SLAMF1, GLRX, TNFSF4, XRN1, SERTAD3, HTATSF1, PIN1, CD99, SMC6, PTPN22, RPS6KA5, SEPTIN11, D2HGDH, VDAC3, WNK1, PSMA1, DYNLL1, DBI, MYO9B, PLAAT3, DTD1, PPP1R12A, EMC7, JAKMIP2, GGT1, CALM1, TAP1, TPM4, PFKP, SYNE1, ABHD17A, APMAP, ARHGAP30, LARP7, ANXA1, OSTM1, YWHAQ, LDAH, LDHA, SYTL2, PTBP3, TTC39C, CD226, SETBP1, ARPC1B, ANO10, E2F3, COX8A, MIDN, KLRB1, RPS6KA3, APOBEC3C, STX8, GLCCI1, NDUFB10, CASP10, PXN, FOXN2, CYRIA, OTULINL, NEDD4, PAFAH2, ST8SIA1, GNB2, RNF167, KIF13B, TIMP1, CMIP, MAP2K6, SASH3, SLC6A6, OSTF1, COPE, NMI, TMEM154, ARHGAP25, ARHGDIA, CNST, GNA13, DIAPH1, STK17A, PTPRCAP, EBP, RAP1B, SRM, PAM, GMIP, DCTN2, STK39, VPS13B, NPTN, NIBAN1, RB1, ACTG1, TMEM106A, FIS1, CLIC5, ABHD12, CD58, B4GALT1, SUMO3, SEPHS2, SGMS1, RMC1, TNFSF12, IRF1, PICALM, SERPINB1, DUSP1, MYL6, ZFP36L2, RAC2, ZBP1, CEMIP2, ARF5, ARHGAP26, UQCRQ, CAPZA1, IKZF3, CD151, TMX4, SLCO4C1, ADIPOR2, MSH3, SNTB1, STAT4, RAB27A, PRDX6, RPS27L, CPD, CDYL2, TAPBPL, ACTN4, RAB1B, LCP1, BRK1, PRP4K, HCLS1, RAP1GDS1, CCND2, TRPS1, APBB2, PSMA5, PLEKHG3, TPI1, SRI, CD2, FKBP5, PTPRJ, SP100, LCP2, CALM3, ST8SIA4, NFATC3, RASSF1, HLCS, BMAL1, CHD9, ODC1, ATOX1, TXN, LGALS3, DAPK2, CISD3, CCL5, EFCC1, POLD4, CRIP1, SRGN, MCOLN2, BAX, ITGA4, PDAP1, NDUFB2, FNDC3B, KLRF1, OSBPL8, TMEM9B, SH3BP5, CX3CR1, CPQ, UBB, CD3D, SLA, RAP1GAP2, AP1S1, TLN1, RHOC, NDUFA13, RABGAP1L, ATP5PD, GZMB, HPSE, S100A10, MOB2, LFNG, LAMP1, GFI1, ARF1, EMB, ID2, DOK2, MAPK1, KLRG1, IFI27, SCP2, PRKCA, ITM2A, SEPTIN7, RAB11A, VASP, RNF144A, UBE2Q2, GNAQ, GPR141, DNAI3, STRN, DGLUCY, FOCAD, RABAC1, BHLHE40, IL10RB, RASGEF1A, STAMBPL1, CHST11, ARRB2, SLC35D2, GNAI2, GDE1, XPO6, ADCY9, SRGAP2, FLNA, INPP4A, EPS15, IL7, TAGLN2, OXSR1, PIAS1, HCST, NLRC3, EZR, GOLPH3, RNF34, PBXIP1, CTSC, SH3KBP1, SSBP4, BZW1, MYADM, ELOVL5, CALR, AKNA, MAST2, HEG1, LRRC8C, ARPC4, MACO1, RAB4A, GOLIM4, SNTB2, FKBP15, ATP6V0E1, CD48, TSPAN32, REL, BIN1, SSNA1, APOBEC3H, KLHL2, TMOD3, NDUFC2, KIF3A, KLF3, GSTK1, OPTN, PNPLA6, MAP4, NCOA1, HERC1, CD6, GAB3, MADD, FXYD5, MXD4, AP1S2, YWHAB, CD96, CLEC12A, CCPG1, HACD4, PSMB9, ATP2B4, CDV3, TGFBR3, TBX21, VRK1, PARP14, MKLN1, PSENEN, RFFL, DENND4A, PTPN1, SIRT2, DUSP18, CLECL1, CAPN2, PLEKHA5, ARF6, VIM, APOL2, MYO5A, UBC, GSDMD, LCK, EFHD2, GLUD1, ZEB2, PARP15, MIER1, ILK, DSTN, SLFN5, CCDC69, EMP3, LAP3, HOPX, KAT6B, FLII, KLF12, LPXN, ANTXR2, APOBEC3G, AHNAK, CIB1, NEDD9, ARID5B, NHERF1, PTTG1IP, SLC2A4RG, SIK3, GALNT3, MYH9, RGS1, CDC42, GLIPR1, PDE3B, TNFRSF18, FAM53B, RBM3, NR4A2, CD44, MAST3, RORA, SELENOW, QTMAN, ETFB, EML4, PRR5L, PCSK7, CLINT1, PRKCH, PLEKHA2, CD84, GTF3C1, TLR9, TSC22D3, MICU2, SPINK2, MT2A, VPS8, ITGAL, EPSTI1, YWHAZ, SH2D1A, PPP2R2B, OTULIN, SAMD3, UBE2V1, DCAF7, RGCC, KLF6, FTH1, PDIA3, SEPTIN2, CDK17, NUDT1, PRKAR1A, CDC26, ATP5PO, NFAT5, NFKBIB, SEMA4D, KIF1B, CTSS, LPIN1, SELENOT, FGFBP2, ARRDC2, CBLB, ANKRD44, MARK3, RGS19, JAKMIP1, CERKL, MSN, PSMB8, TUBA1A, FNBP1, RTN4, TMEM181, TOX, ZNF292, BST2, SERF2, PFN1, ANXA2, STK40, SDF4, ADGRE5, TRIM26, PIK3R5, SYNRG, GK5, KIAA0040, EIF4G3, STK10, MAP3K5, RUNX3, AKIRIN2, PDCD6, RASAL3, CTSA, MYO9A, OAZ1, SKAP1, RNF149, ACTR3, SLC25A4, SH3BGRL3, KAT2B, NHSL2, BAZ1A, AIM2, AUH, SCAMP2, AGPAT4, SRPK2, PTPRC, TMEM50A, SMAP2, CEP78, RGS9, ARL2BP, PDZD11, CMA1, CAP1, SUPT4H1, KLRK1, PMVK, ARHGEF6, IDS, ADA, ULK2, RAB24, RNPEPL1, TPM3, INPP5D, MTPN, SLAMF7, GMFG, TBCB, CD37, IFI16, TENT5C, TBPL1, SKAP2, ARAP2, FKBP8, TTC3, MARK4, ST3GAL1, DENND1B, PITPNC1, CDK2AP2, RALGDS, EEIG2, SMIM3, BMP2K, PTPRA, PRMT2, SPTLC2, CDC34, RER1, MCRIP1, IL18, NR3C1, UCP2, LLGL2, FUT8, ACSL4, PSMB6, ACOT7, PIK3R1, CAST, TNFRSF1B, FAS, CORO1A, PPP3CA, PRELID1, TAF7, CACNA1B, MAPRE2, VOPP1, DHRS7, ABCA1, ATP5MJ, ADGRG1, SEC11C, CAPZB, ABR, CYFIP2, IER3IP1, HIVEP3, NFATC2, SORL1, AP2M1, GAPDH, PREX1, ARPC5, EHD1, PTTG1, BLOC1S2, HEBP2, COMT, REEP5, PDZD8, ASCC3, VRK2, HYCC1, ADAM23, AGPS, POM121C, ANP32E, BCL7C, NCOA2, ARL6IP1, ZYX, HIVEP1, MGST3, CD3G, BLVRB, BABAM2, APC, SLC25A42, SMAD3, TMSB4X, NCOR2, SH3BGRL, MAF, TRPC4AP, TMEM59, BCAP31, FKBP1A, S100A6, BIN2, HBA1, CRY1, ATP6V0D1, MATK, SLC4A7, IRAG2, PRR5, ABCF1, SPATA13, SLA2, SERPINB9, TSEN54, CLEC2D, ACSL5, SLAMF6, FRY, SLC11A1, ABCB10, ARPC2, SERPINA1, GMCL1, ZFYVE28, NLRC5, BRD9, FBXL14, FBXW7, OSBPL3, CAPNS1, ARPC5L, COX7B, AHI1, ABHD17B, CCDC167, S100A4, MRPL41, ELOB, TSPO, PLP2, UBE2H, GRK5, GPR108, PPP1R16B, ACTB, HNRNPLL, ARPC3, ATP1B3, RHOG, SUMO2, DRAP1, CAT, TRAPPC10, FTL, DERL1, DNAJC1, AGO4, TESC, ILRUN, CST7, ATXN1, PTDSS1, COX6B1, CSGALNACT2, LRRFIP1, LPP, JUND, GAK, CD74, RPS6KA1, BCL2A1, IQGAP2, UCKL1, GPX4, GNLY, RRAS2, TANK, MYO1F, RHOA, CD63, IL10RA, SNF8, IRF3, CD52, IQGAP1, CSF1, NEK7, DYNLRB1, TGFB1, PSME2, GNG5, UQCRC1, TSPAN5, NKG7, FAR1, GZMH, PMAIP1, GNAI3, PPP1R18, SNRPG, RAC1, NBEAL2, HIP1, CFAP92, BLCAP, MAP4K5, GUK1, DOCK5, TRAPPC1, NDUFB7, RNF169, RAPGEF2, CSTB, OST4, DNAJB14, MAP4K1, CLEC2B, GLIPR2, RAB37, SH2D2A, NCK1, ANKRD11, CFL1, NAA10, NEDD8, ITCH, SACM1L, MAPKAPK2, IL15, B2M, DDX60, PRF1, MYL12B, CRADD, JAZF1, DYNLT1, ORAI1, CD4, CAPN1, ALOX5AP, DOCK2, PRR13, MTMR12, XBP1, ATP2B1, MEF2D, TXNRD1, FMNL1, FRMD4B, CFLAR, CTDSP1, EED, PPP6R1, AMZ2, CLTB, UBL5, ATP5MG, TC2N, TNFAIP3, ITGB2, DIPK1A, ATP1A1, FAM13A, LASP1, IFI27L2, COX14, TPD52, MYO1G, NT5DC1, CLN3, MBP, TSPAN2, ZBTB38, OSBPL7, SYTL3, TMTC2, TPST2, LMO4, GAS7, PARP8, ATP5F1E, CHST12, UBE2L3, CMTM6, CITED2, BLOC1S1, SLK, IDH2, TMEM160, PYCARD, DIAPH2, PRDM1, NDUFA3, SYT11, TFDP2, AKAP13, OGDH, SPN, RHOF, ATXN7L1, GPR107, USP28, ANXA6, TMEM263, PLEK, ICAM3, FIBP, CA5B, SHISA5, FLI1, CEBPB, CCDC12, KIF21B, IL2RG, TAOK3, GNG2, LSP1, ISG20, GZMM, STX4, ISCA1, UQCR11, IFI6, VPS13C, BSG, UBXN2B, STX2, ARL15, CMAS, SLCO3A1, LYST, RAB8B, LPGAT1, PPP1CA, S100A11

Column: 12974_2025_3543_MOESM8_ESM.xlsx-Cluster_3-gene
Genes (125): ICOS, FOXP1, ZDHHC14, PLEKHG1, AHI1, PLEKHF2, RTKN2, MYCBP2, RPS6KA5, NCALD, KLF8, GIMAP1, PLCL1, PHLPP1, JAZF1, NFAT5, IL10RA, LRIG1, FAM107B, B3GLCT, GPRIN3, NABP1, ITGB1, DUSP16, SUCLG2, CASK, PHACTR2, SLC12A6, IPCEF1, TSPAN5, NAA15, FAM117B, CTSH, GLCCI1, IKZF2, SRPK2, NFATC1, IL6R, SESN1, ARID4B, SPOCK2, RBMS3, GPR183, MAP4K3, CASP12, NSD3, ABTB3, ALCAM, ID3, JUNB, CD44, TOX, SAMHD1, FBXO34, LFNG, ARMC2, IL10RB, IL2RA, ATXN7L1, DNM3, CDC14A, KLF2, SNX9, TLK1, GPR174, FOXO1, TNFRSF1B, MAP3K1, RAB43, INPP4B, SYNE2, MT2A, PELI1, RCSD1, OXR1, TTC7A, SELL, RGS1, CBLL1, ALDOA, MAP3K5, LNPEP, IL6ST, SLC4A7, TTC39C, LTB, TSPO, EPSTI1, DPEP2, FOXN3, REEP3, CUTA, SPAG16, OTUD5, TXK, CDC25B, P2RY10, SPPL3, TAB2, ACVR1, XYLT1, SLA, IFI27, R3HDM4, ACTG1, CLDND1, ZNF831, KCNQ5, ITPKB, FOXP3, IER2, ISG20, ZFP36, LDLRAD4, ZC3H12D, FCMR, ANKRD12, SIRAL2, BIRC3, BICDL1, CD28, CD59, ARID5B, FYN, TIGIT
